Paper: PMC6550381
Source: Rummagene, which extracts columns of genes from supplementary tables. Genes are given as human symbols even where the study used another organism, and not in the table's order.

Column: pone.0215267.s002.xlsx-Raw_SP_data_T1_to_T3-Unnamed_2
Caption: All raw proteomic data from the PRE and W6 time points are provided in **S2 File**  Complete PRE and W6 sarcoplasmic proteomics dataset from fCSA responders.(XLSX)  Click here for additional data file
Genes (156): ACADM ACADVL ACAT1 ACO2 ACOT2 ACSL1 ACTA2 ADSS1 AGL AK1 AKR1B1 ALB ALDH1A1 ALDH9A1 ALDOA ALDOC AMPD1 ANKRD2 ANXA1 ANXA6 APOA1 APOBEC2 ARHGDIA ATP2A1 ATP2A2 ATP5F1A ATP5F1B ATP5PB ATP5PD ATP5PF BIN1 BLVRB CA1 CA2 CA3 CASQ1 CAT CFL2 CKM CKMT2 COQ9 COX4I1 COX5B CRAT CRYAB CS CSRP3 CYC1 DBI DECR1 DLD DYSF ECHS1 EEF1A2 EEF2 ENO1 ENO2 ENO3 ETFB FABP3 FH FHL1 FLNC GAPDH GOT1 GOT2 GPD1 GPD1L GPI GSN GSTM2 GYS1 HADHA HADHB HBA1 HBB HRC HSP90AB1 HSPA1A HSPA5 HSPA8 HSPB1 HSPB2 HSPB6 IDH2 JSRP1 KLHL41 KRT1 LDB3 LDHA LDHB LMCD1 MB MDH1 MDH2 MYBPC1 MYH2 MYH7 MYL1 MYL11 MYL2 MYL3 MYOM2 NACA NDUFA7 NDUFS1 NDUFV1 NDUFV2 NPEPPS OGDH PADI2 PARK7 PDLIM3 PFKM PFN1 PGAM2 PGK1 PGM1 PHB1 PKM PRDX1 PRDX2 PRDX3 PRDX5 PRDX6 PYGM RAB10 RTN2 SDHA SERPINA1 SLC25A12 SLC25A4 SRL TNNC1 TNNC2 TPI1 TPM1 TPM2 TRIM72 TTN TUBA4A TUBB TUFM UBA1 UBA52 UGP2 UQCRB UQCRC1 UQCRC2 VCP VDAC1 VDAC2 XIRP1 YWHAE YWHAG YWHAZ

Column: pone.0215267.s002.xlsx-Raw_SP_data_T1_to_T3-Unnamed_21
Genes (156): ACADM ACADVL ACAT1 ACO2 ACOT1 ACSL1 ACTA1 ADSS1 AGL AK1 AKR1B1 ALB ALDH1B1 ALDH9A1 ALDOA ALDOC AMPD1 ANKRD2 ANXA5 ANXA6 APOA1 APOBEC2 ARHGDIA ATP2A1 ATP2A2 ATP5F1A ATP5F1B ATP5PB ATP5PD ATP5PF BIN1 BLVRB CA1 CA2 CA3 CASQ1 CAT CFL2 CKM CKMT2 COQ9 COX4I1 COX5B CRAT CRYAB CS CSRP3 CYC1 DBI DECR1 DLD DYSF ECHS1 EEF1A2 EEF2 ENO1 ENO2 ENO3 ETFB FABP3 FH FHL1 FLNC GAPDH GOT1 GOT2 GPD1 GPD1L GPI GSN GSTM2 GYS1 HADH HADHA HBA1 HBB HRC HSP90AB1 HSPA1A HSPA5 HSPA8 HSPB1 HSPB2 HSPB6 IDH2 JSRP1 KLHL41 KRT1 LDB3 LDHA LDHB LMCD1 MB MDH1 MDH2 MYBPC1 MYH2 MYH7 MYL1 MYL11 MYL2 MYL3 MYOM2 NACA NDUFA7 NDUFS1 NDUFV1 NDUFV2 NPEPPS OGDH PADI2 PARK7 PDLIM3 PFKM PFN1 PGAM2 PGK1 PGM1 PHB1 PKM PRDX1 PRDX2 PRDX3 PRDX5 PRDX6 PYGM RAB10 RTN2 SDHA SERPINA1 SLC25A12 SLC25A4 SRL TNNC1 TNNC2 TPI1 TPM1 TPM2 TRIM72 TTN TUBA4A TUBB4B TUFM UBA1 UBA52 UGP2 UQCRB UQCRC1 UQCRC2 VCP VDAC1 VDAC2 XIRP1 YWHAE YWHAG YWHAZ
